Paper: PMC10804933 (part 11 of 19)
Source: Rummagene, which extracts columns of genes from supplementary tables. Genes are given as human symbols even where the study used another organism, and not in the table's order.

Column: mmc1.xlsx-Table_S7-Unnamed_56
Genes (970): A2ML1, ABCA13, ABCA6, ABCA7, ABCB6, ABCC4, ABCC6, ABCG4, ABI3BP, ABLIM1, ACAP1, ACCS, ACHE, ACKR1, ACMSD, ACOT12, ACOT6, ACY1, ADAM11, ADAM19, ADAM29, ADAM7, ADAM8, ADAMTS13, ADAMTS19, ADAMTS4, ADAMTS8, ADCK5, ADCY10, ADCY8, ADCYAP1, ADGRG2, ADGRL2, ADGRL3, ADGRL4, ADRA2A, AGBL4, AHI1, AHRR, AJAP1, AK5, AKAIN1, ALCAM, ALDH1L2, AMY2B, ANK2, ANK3, ANKDD1B, ANKEF1, ANKRD29, ANKRD30BL, ANKRD35, ANKRD45, ANO5, AOC2, AP1G2, AP1S3, ARHGAP44, ARL4A, ARL6, ARL9, ARMC12, ARPP21, ARRDC2, ARSF, ASIC4, ASIP, ASNS, ATG9B, ATP1B1, ATP2A1, ATP2B3, ATP2B4, ATP6V0A4, ATP8A2, B3GALT2, B3GAT3, B3GNT4, B4GALNT3, B4GALT4, BAIAP3, BAK1, BBS12, BCO1, BCO2, BDH1, BDNF, BEAN1, BEND6, BICDL1, BMAL2, BPIFB4, BTBD18, BTNL9, C10orf90, C17orf100, C19orf47, C1QL3, C1QL4, C1orf162, C20orf203, C20orf204, C22orf23, C2CD4C, C2orf72, C4orf50, C5AR1, C6, C6orf141, C8orf34, CABP1, CABYR, CACNA1G, CALN1, CALY, CARTPT, CASKIN1, CATSPERB, CATSPERZ, CBR3, CC2D1A, CCDC110, CCDC120, CCDC158, CCDC181, CCDC183, CCDC192, CCDC83, CCDC85A, CCKBR, CCSER1, CD101, CD200R1, CD58, CD8B, CDC25B, CDC6, CDH18, CDH6, CDH7, CDH8, CDH9, CDHR2, CDIN1, CDK5R2, CDKL2, CDKN2D, CEACAM19, CELF6, CFAP144, CFAP161, CFAP206, CFAP221, CFAP96, CFHR4, CHD1L, CHGB, CHPF, CHRM2, CHRM3, CHRNA2, CHRNA4, CHRNB2, CHST2, CHST8, CKMT1A, CKMT1B, CLCF1, CLCN2, CLDND2, CLEC2L, CLEC4A, CLIC2, CLUL1, CNBD1, CNGB1, CNKSR1, CNNM1, CNTN5, CNTNAP1, COL12A1, COL26A1, COL5A2, COL7A1, COLEC10, CORO2A, CORO6, CPEB2, CPLX1, CPNE7, CPT1B, CRABP2, CREB3L1, CREG2, CRHR1, CRIP3, CRLF2, CRYBG2, CS, CSMD1, CSMD3, CSRNP2, CT55, CTSS, CX3CL1, CYB561, CYB5D1, CYGB, CYP2C8, CYP2E1, CYP2S1, CYP46A1, CYP4X1, CYP4Z1, DBP, DCAF4, DCHS2, DCLK3, DGKQ, DHH, DHRS11, DIABLO, DIAPH1, DLEC1, DLGAP3, DLK2, DMKN, DNAH14, DNAJA4, DNAJC22, DNM1, DOC2A, DRC2, DRC4, DRC5, DRD2, DRICH1, DSC2, DSEL, DUSP15, DYNLT5, DYSF, EBF4, EFNA2, EFNA3, EGFLAM, EHBP1L1, EIF4E1B, ELAC1, ELAVL2, ELFN2, ELMOD1, ELOVL4, EMB, ENDOD1, ENPP3, ENPP4, ENTPD7, EPB41L1, EPHA10, EPHA7, EPHB6, EPS8L2, ERC2, ERICH5, ERRFI1, ETNK2, EXOC3L4, EYA2, F10, F11R, F12, FADS3, FADS6, FAM131C, FAM13C, FAM228A, FAM81A, FAM9B, FAR2, FASTKD3, FAT1, FBLIM1, FBLN5, FBN1, FBXO15, FBXO2, FBXO36, FBXW10B, FBXW9, FCHO1, FCHSD1, FDX2, FGF11, FGF12, FGF17, FGF22, FHDC1, FIGN, FKBP11, FLRT2, FLT3, FNDC5, FTCD, FXYD7, FZD4, GABRA1, GABRA2, GABRA3, GABRA4, GABRA6, GABRB1, GABRB2, GABRG1, GABRG2, GABRG3, GABRR1, GAL, GALNT12, GAS2, GCH1, GCK, GFRAL, GIPC2, GJD2, GLDN, GLRA3, GLS, GLT8D2, GLTPD2, GNAL, GOLGA6L7, GOLGA8S, GOLT1A, GPC6, GPLD1, GPR139, GPR153, GPR155, GPR158, GPR180, GPR22, GPR37, GPR61, GPRASP1, GPRIN2, GPRIN3, GPX2, GRB14, GRIK2, GRIN1, GRIN2D, GRIN3A, GRM1, GRM5, GRM8, GRWD1, GSG1L, GSKIP, GSTT4, GULP1, GYG2, H4C11, HACD1, HAP1, HAPLN2, HASPIN, HBQ1, HCN2, HCN4, HCRTR2, HDAC9, HDC, HESX1, HMSD, HPGD, HPS6, HPX, HS3ST5, HSF4, HSF5, HTR1E, HTR4, HTR7, HYAL2, HYPK, ICA1, IFNLR1, IGFBP6, IGFL4, IGSF10, IGSF3, IL11, IL11RA, IL16, IL1RAP, IL20RB, IL22, IL27RA, IMPG2, INPP4B, INPP5J, INSL5, INSL6, INSYN2B, IQSEC3, IRF1, IRX3, IRX5, IRX6, ITGA3, ITGA4, ITGA8, ITGBL1, ITIH4, JAK3, JAKMIP3, JPH1, KCNA4, KCNH2, KCNH4, KCNIP4, KCNJ12, KCNJ5, KCNK2, KCNK4, KHK, KIAA0319, KIF17, KIF1C, KIF25, KIF9, KIFC2, KIRREL1, KIT, KLC2, KLHDC9, KLHL1, KLHL41, KLK10, KLKB1, KNDC1, KRTAP5-7, L3MBTL1, LACTB2, LAGE3, LANCL3, LARP1B, LCA5L, LCMT2, LDB3, LDHAL6A, LEFTY1, LEPR, LGALS13, LGI2, LGI3, LHFPL3, LHFPL5, LHX9, LIG4, LILRA4, LIN28B, LMO1, LPA, LPCAT4, LPO, LRATD1, LRFN2, LRFN5, LRRC7, LRRD1, LRRTM1, LSMEM1, LYPD6B, LYZL1, MACROD2, MAGEC3, MAN2A1, MAP2K3, MAP3K21, MAP3K6, MAP3K7CL, MAP7, MAPK4, MARVELD2, MATK, MATR3, MCF2, MCTP2, MDGA2, ME1, MEIOB, MEIS2, MEP1B, MET, METRNL, MFAP3L, MICALL1, MICALL2, MID2, MKX, MOCOS, MOCS3, MOSPD3, MOV10L1, MPP3, MPV17L2, MRM2, MROH7, MROH8, MSR1, MSS51, MTFP1, MTUS2, MUC20, MYBPC1, MYH6, MYL5, MYLK3, MYLK4, MYO6, MYOT, MYT1L, NAALAD2, NALCN, NALF1, NAT16, NAXE, NCAM2, NCOA7, NCR3LG1, NDST4, NEFL, NEIL1, NEK10, NFKBIZ, NFS1, NGF, NHS, NHSL3, NKAIN2, NLRC3, NMBR, NOL3, NOP16, NOS1, NOXO1, NPAP1, NPAS4, NPIPA5, NPM2, NPM3, NPNT, NPY1R, NPY2R, NPY5R, NQO2, NR2E3, NR2F2, NRG3, NRSN1, NSG1, NTNG1, NTNG2, NTSR2, NUDT15, NUDT17, NWD2, NXNL2, NXPH4, OIT3, OLFM3, OPRD1, OR13C3, OR2AG2, OR2L2, OR2L3, OR2L5, OR2M3, OR2M4, OR6A2, OR7D2, OVCH1, OVGP1, P2RX5, P2RX6, P2RY6, P3H2, PACSIN1, PAK6, PALM2AKAP2, PAM, PANX2, PAPOLB, PAQR7, PAQR9, PATJ, PAX5, PBX1, PCBP4, PCDH1, PCDH10, PCDH11X, PCDH11Y, PCDH17, PCDH19, PCDHB6, PCLO, PCOLCE2, PCSK2, PCSK4, PDC, PDE3A, PDE4A, PDE4C, PDE6C, PDGFRL, PDIA2, PDLIM7, PDZD7, PEX5L, PFKFB2, PFKP, PFN4, PGAP4, PGP, PHF24, PHLDA3, PIERCE1, PIGA, PIGZ, PIP5KL1, PIR, PIRT, PITPNM3, PIWIL4, PJVK, PLA2G4C, PLA2R1, PLAAT1, PLCD4, PLCXD3, PLEKHA6, PLEKHD1, PLEKHG5, PLPP7, PLPPR5, PLSCR3, PLXNA4, PNCK, PNMA8A, PNMA8C, PNPLA3, POU2AF3, POU2F3, POU3F2, PPARGC1A, PPEF1, PPFIA4, PPFIBP2, PPL, PPM1J, PPP1R14C, PPP3CC, PRB2, PRKAA2, PRKCG, PRL, PROKR1, PROS1, PRR16, PRRG4, PRSS36, PRSS53, PSD2, PSG8, PSMG1, PTCHD4, PTGER2, PTGES3L, PTGR3, PTGS2, PTPN14, PTPN20, PTPN22, PTPN5, PTPN6, PTPRD, PTPRN, PTPRR, PUSL1, PVR, RAB3B, RALYL, RARRES1, RASGEF1A, RASGEF1B, RASGRP2, RASL10B, RBMS3, RBP5, RDH13, REDIC1, RELL2, REP15, REPS2, RET, RFPL2, RFX8, RGMA, RGPD1, RGS6, RGS8, RHBDL1, RHBDL2, RHEBL1, RHOV, RIC3, RIMS1, RIPK1, RIPPLY3, RND3, RNF123, RNF175, RNF207, ROBO1, ROBO2, RPH3A, RPS6KA1, RRAS2, RSPH4A, RSPH9, RSPO4, RTL1, RTL9, RTN4R, RUBCN, RUNDC3B, RUNX1T1, RYR2, S100Z, SACK1B, SAMD5, SANBR, SAXO4, SCGB1A1, SCN1B, SCN3B, SCN5A, SCN7A, SCN9A, SCUBE1, SDSL, SEC14L5, SEL1L2, SEMA3A, SEMA3C, SERPINI1, SFTPC, SGCZ, SH2D3A, SH2D4B, SH3BP4, SH3GL3, SHFL, SHISAL1, SIAE, SKAP1, SLC13A3, SLC17A6, SLC24A3, SLC26A8, SLC27A5, SLC29A1, SLC29A3, SLC36A2, SLC41A2, SLC45A2, SLC46A3, SLC4A10, SLC51A, SLC52A1, SLC5A2, SLC5A4, SLC6A7, SLC6A8, SLC7A2, SLC7A9, SLC9A2, SLC9C1, SLC9C2, SLCO3A1, SLCO4A1, SLITRK3, SLITRK4, SMCO2, SMIM10L2A, SMIM11, SMIM17, SMTN, SNAPC2, SNCA, SNCG, SNORC, SNPH, SNRPN, SNX10, SNX32, SORCS1, SP140L, SPAG16, SPAG17, SPATA31H1, SPDYE6, SPINK9, SPMIP1, SPRN, SPTB, SPTBN4, SPTSSB, SSC4D, STAC, STARD10, STAT4, STEAP3, STK31, STK32A, STMN3, STRC, STS, STX1A, STXBP6, STYK1, SULF1, SULT4A1, SUSD4, SUSD5, SYBU, SYCE1, SYCP3, SYNGR3, SYNPO, SYNPO2, SYT12, SYT3, SYT5, SYT7, SYT9, SYTL4, TAC1, TACR3, TAFA2, TBC1D24, TBCE, TCAP, TCEAL6, TDRD12, TDRD3, TEDC2, TES, TFPT, THOC5, THSD8, TINAGL1, TJP3, TLE2, TLR5, TM7SF3, TMC5, TMEM141, TMEM14A, TMEM150C, TMEM151A, TMEM163, TMEM191B, TMEM191C, TMEM196, TMEM26, TMEM266, TMEM271, TMEM38A, TMEM63C, TMEM74, TMEM74B, TMPRSS11D, TNFRSF18, TNFRSF25, TNFRSF8, TNNI3, TOMM40L, TP53RK, TP53TG5, TP63, TPH1, TPRG1, TRIB3, TRIM14, TRIM58, TRMO, TRNP1, TRPC7, TRPM4, TRPV2, TSHZ1, TSNAXIP1, TSPAN2, TTC23L, TTC34, TTC39A, TTLL13, TTLL9, TUNAR, UBAP1L, UBE2L5, UBE3A, UCP1, ULBP3, UNC119, UNC5A, UPP1, USB1, USP35, VAMP1, VASP, VAV3, VCX, VSNL1, VSTM5, VWA5A, VWA5B2, VWC2, VWC2L, VWDE, WFDC1, WFDC3, WNT10B, WNT8B, XKR9, YBX2, YIPF7, YOD1, ZBED8L, ZBTB7C, ZBTB8B, ZC2HC1C, ZFAND2B, ZFP28, ZFR2, ZMAT4, ZMYND10, ZNF2, ZNF324B, ZNF343, ZNF391, ZNF510, ZNF527, ZNF530, ZNF555, ZNF648, ZNF653, ZNF658, ZNF774, ZNF804A, ZNF804B, ZNF839, ZPBP, ZPR1, ZSCAN22, ZXDB

Column: mmc1.xlsx-Table_S7-Unnamed_57
Genes (1103): ABCA10, ABCA13, ABCB5, ABCB9, ABCC6, ABCC8, ABCD1, ABCG4, ABHD14B, ABLIM1, ABLIM3, ACER2, ACSM3, ACVR2A, ADAMTS1, ADAMTS14, ADAMTS3, ADAMTS7, ADCY5, ADCYAP1R1, ADD2, ADGRB2, ADORA1, ADRA2A, AFF2, AGAP2, AGFG2, AHDC1, AHRR, ALDH9A1, ALG1L2, ALOX12, ALPK1, AMOT, AMPH, ANK2, ANK3, ANKDD1A, ANKH, ANKRD24, ANKRD30BL, ANKRD44, ANKRD53, ANO5, ANTXR2, APBA1, APEH, APLF, APLP1, APP, ARF5, ARFGEF1, ARHGAP44, ARHGAP8, ARHGEF18, ARHGEF19, ARHGEF25, ARHGEF3, ARL17A, ARL17B, ARPP21, ARRB1, ARRDC4, ARSB, ARSF, ASB14, ASB16, ASIC2, ASNS, ATCAY, ATP1A1, ATP2A3, AVIL, AZIN2, AZU1, B3GALT6, B3GAT1, B3GNT4, B4GALNT1, B4GALT1, BAALC, BAHD1, BAIAP2L2, BBC3, BCL9L, BCOR, BEGAIN, BHLHE22, BIN3, BLACAT1, BMP7, BOC, BTN3A1, BTN3A3, C14orf132, C16orf95, C17orf113, C17orf78, C19orf73, C1QTNF2, C1R, C20orf203, C22orf23, C3orf70, C4orf50, C6orf58, C8orf89, CABP5, CACNA1E, CACNA1H, CACNA1I, CACNA2D1, CACNA2D3, CACNB4, CADM3, CADPS, CALB2, CALN1, CAMK1D, CAMK1G, CAMKK1, CAMKV, CAMSAP3, CAPN5, CARMIL2, CARMIL3, CARTPT, CASR, CATSPERG, CBARP, CBS, CCBE1, CCDC142, CCDC144A, CCDC157, CCDC177, CCDC24, CCDC32, CCDC61, CCDC71L, CCNG2, CCNJL, CCSER1, CCZ1, CD276, CDH3, CDH4, CDH9, CDHR2, CDHR3, CDK15, CDK5R1, CDK5R2, CDK9, CDKL5, CDON, CDRT4, CEL, CELF2, CELF3, CELF5, CELSR2, CELSR3, CEP85L, CES4A, CFAP263, CFAP299, CFTR, CHD3, CHD6, CHL1, CHMP1A, CHN2, CHODL, CHPF, CHPF2, CHRD, CHRDL1, CHRNA4, CHRNA5, CHRNB2, CHRNB4, CHST10, CHST2, CLCF1, CLCN2, CLCN4, CLEC18B, CLEC4A, CLMP, CLP1, CLSTN2, CLXN, CMKLR2, CMPK2, CMTR1, CNIH2, CNKSR2, CNOT12, COL13A1, COL15A1, COL16A1, COL19A1, COL25A1, CORO2A, CPE, CPNE2, CPNE4, CPS1, CRACD, CRHR1, CRMP1, CRYAB, CRYM, CSMD2, CSRP2, CT55, CTTNBP2, CXADR, CXCL13, CXCR4, CYP2D6, CYP2R1, CYP7B1, DACT1, DAND5, DAPK1, DCC, DCDC2B, DCHS1, DCUN1D3, DDX25, DENND10, DGKG, DISP2, DISP3, DKK3, DLG2, DLGAP1, DNAAF8, DNAH17, DNAH2, DNAJB5, DNAJC6, DNASE1L2, DND1, DOCK4, DOK4, DOK6, DOP1B, DPF3, DPYD, DPYSL5, DRAXIN, DRC5, DRD2, DRICH1, DSCAM, DSCAML1, DSCC1, DTD1, DTX1, DUSP14, DUSP4, DUSP5, DYNC1I1, DYSF, EBF4, EDIL3, EFCAB5, EIF4E1B, EIF4E3, EIF4EBP1, ELAPOR1, ELFN2, EMID1, EML1, EMX1, EMX2, ENC1, ENOX1, ENTREP2, EOLA1, EOLA2, EPB41L1, EPHA4, EPHA6, EPHB1, EPHB3, EPS15L1, EPX, ERC1, ERICH5, ETS2, ETV5, EXD3, EYS, F10, F11R, FAHD2B, FAM107B, FAM131B, FAM149A, FAM90A1, FANCE, FAR2, FARP2, FAT4, FBLIM1, FBLL1, FBN3, FBXL19, FBXO27, FEZF2, FGF13, FGF14, FGF16, FGF18, FGF9, FGFR1, FGFR2, FGGY, FHOD3, FIGLA, FIGNL1, FJX1, FKBP11, FLNB, FLRT1, FLRT2, FLRT3, FLYWCH2, FMN2, FMNL2, FNDC10, FOXG1, FOXO3B, FOXO6, FREM2, FRMD3, FRMD4A, FRMD4B, FRMPD4, FSIP1, FSTL3, FURIN, FXYD7, FZD7, FZD9, GAB2, GABBR2, GABRG2, GABRR1, GABRR2, GAL3ST3, GAL3ST4, GALNT10, GALNT12, GALNT18, GBGT1, GCNT1, GDPD3, GFOD1, GFRA2, GIMAP6, GJD2, GLCE, GLIS1, GLRA2, GLRB, GMDS, GNA11, GNAL, GNB1L, GOLGA6L10, GOLGA6L2, GOLGA6L9, GOLGA7B, GP1BA, GP6, GPC2, GPD1, GPR12, GPR155, GPR157, GPR158, GPR162, GPR176, GPR27, GPR39, GPR52, GPR63, GPRIN2, GRAMD1B, GRAMD1C, GREM2, GRIA1, GRIA2, GRIA3, GRIK4, GRIK5, GRIN1, GRIN2A, GRIN2B, GRK4, GRM2, GRM4, GRM6, GSDMB, GSTT2B, GVQW3, GYPE, HCN4, HCRTR1, HDAC10, HES7, HESX1, HHIP, HIC2, HIP1R, HIVEP3, HMBS, HMGCS2, HPCA, HPCAL1, HPS6, HRH3, HS3ST3B1, HS3ST4, HSD11B1L, HSF2BP, HSF5, HSPB3, HTR2C, HTR4, HYCC1, ICA1L, ICMT, IDNK, IDUA, IFT140, IGDCC3, IGF2BP2, IGFBP5, IGFL4, IGSF22, IGSF3, IGSF9, IL17RD, IL20RB, IL27, IL27RA, INO80C, INPP5J, INSRR, INSYN1, IQCN, IQSEC3, IRF2BP2, IRS1, IRS2, ISLR2, ITGA3, ITGA6, ITSN1, JADE2, JAZF1, JPH1, JPH3, JPH4, JUP, KALRN, KATNB1, KBTBD6, KCNAB1, KCNB2, KCNC1, KCNC3, KCNH5, KCNIP2, KCNIP3, KCNIP4, KCNJ11, KCNJ6, KCNMB4, KCNN2, KCNQ2, KCNQ5, KCTD16, KCTD21, KDM6B, KHDRBS2, KHK, KIAA0319, KIAA2012, KIF26B, KIFC3, KIRREL1, KIRREL3, KIT, KLF13, KLF7, KLHDC8A, KLHL17, KLHL2, KLHL25, KLHL32, KLHL35, KLHL41, KRT32, KRT35, KY, LACC1, LAMB1, LARGE1, LARP6, LATS2, LDAF1, LEMD1, LGI1, LGR6, LHX2, LIMCH1, LIME1, LINC02798, LINGO1, LINGO2, LMO3, LMTK3, LOC102724023, LOC102724594, LOXL1, LPAR2, LPL, LRFN1, LRFN2, LRP8, LRRC27, LRRC3, LRRC37A, LRRC37A2, LRRC55, LRRC63, LRRN2, LRTM1, LRTM2, LRWD1, LSAMP, LTO1, LVRN, LY6E, LYPD5, LYPD6, LYPD6B, MACROD1, MAFK, MAMDC4, MAP3K15, MAP3K9, MAPK11, MAPK12, MAPK15, MAPK8IP2, MAPT, MARK1, MAS1, MAST1, MAST2, MATK, MBOAT7, MCU, MDGA1, MDH1B, MEX3B, MFSD6, MICAL1, MICALL1, MID1, MLANA, MLLT3, MMP11, MOCOS, MORC1, MORN3, MORN5, MPP2, MRGPRX3, MROH6, MS4A4E, MSRA, MSRB1, MTHFSD, MTUS2, MUC6, MYBPHL, MYCBPAP, MYCL, MYEOV, MYL11, MYO15A, MYO16, MYO5B, MYOCD, MYOT, MYRFL, MYT1L, NAIP, NANOS3, NBL1, NBPF1, NBPF12, NBPF15, NBPF20, NBPF3, NCALD, NDST4, NEBL, NECAB1, NECTIN1, NELL1, NETO1, NEUROD2, NEUROD6, NEUROG2, NFASC, NFIA, NFIB, NFIX, NIBAN1, NIBAN2, NIBAN3, NICN1, NIN, NKAIN1, NMNAT3, NOL4L, NOMO2, NOX3, NPAS2, NPFFR1, NPIPA1, NPIPA2, NPIPA5, NPIPA8, NPIPB13, NPTX1, NPTX2, NPTXR, NPY2R, NPY5R, NR3C2, NR4A3, NRG1, NRGN, NRP1, NRP2, NRXN2, NSG2, NSMF, NT5DC3, NTF3, NTM, NTN4, NTRK3, NTSR1, NWD2, NXNL2, NXPH3, NYNRIN, OCA2, OCLN, OIT3, OPRK1, OR2A12, OR2A25, OR2AG2, OSBP2, OSBPL5, P4HA2, PACC1, PAK3, PALM, PALMD, PANX2, PAPPA2, PAQR9, PAX8, PBX1, PCDH19, PCDH20, PCDHA12, PCDHA13, PCDHB10, PCDHB12, PCDHB3, PCDHB4, PCDHB6, PCDHB9, PCDHGA9, PCSK5, PCYOX1L, PDE1A, PDE2A, PDE3B, PDGFC, PDIA2, PDIK1L, PDLIM4, PDLIM7, PDPR, PDYN, PGBD5, PGPEP1, PHACTR3, PHC2, PHTF1, PHYHIP, PIERCE1, PIGZ, PIK3C2B, PIK3R1, PIP4K2C, PKIB, PLAC1, PLBD2, PLCL1, PLCXD2, PLK5, PLPPR1, PLPPR2, PLPPR3, PLPPR4, PLPPR5, PLS1, PLXNA2, PMEL, PNO1, PODN, PODXL, PODXL2, POLR2J2, POLRMT, POMGNT2, POU2F2, PPFIA3, PPFIA4, PPIE, PPM1J, PPM1N, PPP1R13B, PPP1R14C, PPP1R9B, PPP2R2B, PRDM15, PRDM8, PRKCE, PRKX, PROKR2, PRSS12, PRSS51, PRSS55, PRUNE2, PSD, PSD3, PSPN, PSTPIP1, PTCH2, PTGES3L, PTK7, PTPN1, PTPN5, PTPRK, PTPRN, PTPRN2, PTPRO, PTPRQ, PTPRS, PTPRU, PXDN, PXDNL, RAB11FIP4, RAB24, RAB36, RABEPK, RAD51D, RAI1, RAI2, RAMAC, RAMP1, RAP1GAP2, RAPGEF2, RASA4, RASA4B, RASD1, RASEF, RASGEF1B, RAVER1, RBFOX1, RBFOX3, RBM11, RCAN1, REP15, RERG, RFLNB, RGPD1, RGS7, RIMKLA, RIN2, RIOX1, RIPOR1, RNF144A, RNF182, RNF212, RPRML, RPS6KL1, RPUSD2, RRP9, RSAD2, RSPH14, RSPO2, RSPO3, RTL10, RTL5, RTN2, RTN4RL2, SATL1, SCD5, SCGB1A1, SCHIP1, SCN3B, SEMA3C, SEMA3E, SEMA4A, SEMA4B, SEMA4D, SEMA4G, SEMA5B, SEMA6B, SEMA6C, SEMA7A, SEPTIN1, SEPTIN5, SERGEF, SETD7, SEZ6, SEZ6L2, SFTPD, SFXN3, SGIP1, SGK1, SGSM2, SH2B2, SH2D4B, SH3BP5, SH3GL3, SH3KBP1, SH3PXD2A, SH3RF3, SHANK1, SHB, SHC3, SHISA6, SLC16A7, SLC17A7, SLC24A2, SLC24A3, SLC24A5, SLC25A34, SLC29A2, SLC2A13, SLC30A10, SLC35C1, SLC35E1, SLC35F2, SLC46A3, SLC4A9, SLC5A11, SLC5A3, SLC66A1, SLC67A1, SLC6A7, SLC8A1, SLC8A3, SLC9A5, SLCO3A1, SLIT3, SLITRK3, SMCO3, SMIM10L2B, SMIM11, SMIM35, SMOC1, SNCA, SNTG1, SNX18, SNX7, SOCS5, SOHLH2, SORBS2, SORT1, SOX12, SPDYE2B, SPDYE6, SPHKAP, SPOCK1, SPON1, SPRED2, SPRED3, SPRY4, SPSB2, SPTBN2, SPTBN4, SRC, SRGAP2, SRGAP2C, SRPX, SSX2IP, ST6GALNAC5, ST7, ST8SIA3, STAC2, STARD13, STIMATE, STK31, STK40, STON2, STUM, STX1A, STX3, SULF2, SULT1A2, SULT1A3, SUSD1, SUSD4, SVOP, SYCE1, SYN2, SYNE4, SYNJ2, SYNPO2L, SYNPR, SYT3, SYT4, SYT6, TACC2, TAFA2, TBC1D2, TBC1D3D, TBC1D3L, TBR1, TCF4, TDRKH, TECTA, TENM2, TENM4, TEX11, TEX2, TGFBR1, THEM6, THEMIS, TIAM2, TIMM44, TINAGL1, TIPE3, TLE2, TLE6, TMC2, TMCC2, TMEM121, TMEM127, TMEM130, TMEM132A, TMEM150C, TMEM151A, TMEM151B, TMEM169, TMEM178A, TMEM179, TMEM191B, TMEM196, TMEM221, TMEM271, TMEM35A, TMEM53, TMEM62, TMEM63C, TMEM74, TMEM88, TMEM8B, TMOD1, TNIK, TNR, TOGARAM2, TOMM40L, TOP1MT, TP53I11, TP63, TPD52, TPTE, TRAF3, TRIB3, TRIM17, TRIM22, TRIM36, TRIM67, TRIOBP, TRMO, TRMT2A, TRMT44, TRPC5, TRPC5OS, TRPM3, TRPM4, TRPS1, TSKU, TSPAN18, TSPAN2, TSPAN5, TSSK3, TTC28, TTLL13, TUB, TUBA1C, TVP23A, TXNDC12, TYR, UBALD1, UBE2QL1, UCP3, ULBP3, ULK1, UNC5A, UNC79, UPK1B, UPK2, USB1, USP27X, USP35, USP43, VANGL2, VASH2, VIL1, VILL, VMAC, VN1R1, VRK1, VWC2, VXN, WAS, WASHC1, WBP1, WDR31, WDR86, WFDC3, WIPF3, WLS, WNT5A, WNT9A, WSCD2, WWC1, XK, XKR4, XKR8, YBX2, YPEL4, ZBED4, ZBTB16, ZBTB18, ZBTB20, ZBTB46, ZBTB7A, ZC2HC1A, ZC2HC1B, ZC3H11B, ZDHHC11, ZDHHC11B, ZDHHC22, ZDHHC23, ZEB2, ZFP64, ZFPM2, ZFR2, ZHX3, ZKSCAN3, ZNF17, ZNF184, ZNF215, ZNF239, ZNF304, ZNF454, ZNF496, ZNF552, ZNF582, ZNF628, ZNF750, ZNF804A, ZNF98, ZNG1F, ZPBP, ZSCAN20, ZSCAN22, ZSWIM6, ZXDB

Column: mmc1.xlsx-Table_S7-Unnamed_58
Genes (954): ABCA7, ABCC10, ABCC8, ABCF2, ABHD14B, ABLIM1, ABLIM2, ABO, ACADS, ACD, ACKR1, ACOT12, ACOXL, ACTR5, ADAM11, ADAM33, ADAT2, ADCK5, ADCY5, ADCY8, ADORA2A, ADRA1B, AGBL1, AGBL4, AHNAK2, AIFM2, AJAP1, AKAIN1, ALG3, ALK, ALKAL2, ALS2CL, AMH, AMIGO1, AMMECR1L, ANKRD18A, ANKRD18B, ANKRD30BL, ANKRD7, ANKS6, ANXA3, AOC2, AOC3, AP1G2, AP1S3, APOBEC2, AQP1, ARHGAP18, ARHGAP22, ARHGAP26, ARHGAP44, ARHGEF19, ARL17B, ARPP21, ASB16, ASL, ASPA, ASPHD2, ASPNAT, ATG16L1, ATG4A, ATP2B3, ATP6V0A2, ATP8A2, ATXN7L2, B4GALNT3, BACC1, BAG2, BAIAP2L1, BAIAP3, BBS12, BDNF, BGLAP, BICDL1, BMAL2, BMPER, BNC2, BRI3BP, BRICD5, BRINP1, BSND, BTC, BTNL9, C10orf67, C10orf90, C11orf87, C16orf89, C1QL3, C2CD2L, C2CD4C, C2orf81, C2orf92, C4orf50, C5AR1, C6orf141, C8orf58, CA10, CA13, CABCOCO1, CACFD1, CACNA1B, CACNA1C, CACNA1D, CACNA1G, CACNA1I, CACNA2D3, CALB2, CALCR, CALHM6, CALY, CAMK2A, CAPN10, CASKIN1, CASS4, CATSPERZ, CBLN2, CBLN4, CCBE1, CCDC110, CCDC122, CCDC154, CCDC157, CCDC178, CCDC74A, CCNA1, CD163, CD200R1, CD247, CD55, CD72, CDC25A, CDH18, CDH6, CDH7, CDH8, CDH9, CDHR2, CDK2, CDK3, CDKL2, CDKL4, CEACAM19, CELF4, CEP170B, CEP19, CFAP221, CFAP46, CFAP47, CFAP53, CFAP65, CFAP74, CGN, CHRM2, CHRNA4, CHRND, CHST1, CHSY3, CKMT1B, CLEC2L, CLMP, CLUH, CMC4, CMKLR2, CMPK2, CNGB1, CNIH3, CNKSR3, CNNM1, CNTN2, CNTN4, CNTN6, CNTNAP1, CNTNAP2, CNTNAP3, CNTNAP4, CNTNAP5, COA7, COL15A1, COL18A1, COL25A1, COL26A1, COL4A3, COL4A4, COLEC10, COQ8A, CPEB1, CPEB2, CPNE4, CPNE5, CPNE7, CPNE9, CRAT, CREG2, CRHR1, CRHR2, CRTAC1, CRYGS, CSK, CSNK1G2, CTH, CTSK, CYB561, CYB561D1, CYB5R1, CYP27C1, CYP46A1, CYP4X1, DAW1, DBNDD1, DCBLD1, DCDC2B, DCHS2, DCLK3, DENND3, DGKK, DHFR2, DHRS4, DLGAP2, DLGAP3, DLK2, DMKN, DMTN, DNAAF1, DNAH14, DNAJB13, DNAJC6, DNASE1L2, DNM1, DOC2A, DOLK, DPAGT1, DPH2, DPH3, DPP10, DPYD, DRC4, DRD2, DRD4, DRG2, DYSF, EBF2, EEF2KMT, EGFL6, EIF3C, EIF4EBP1, ELN, ELOVL1, EMB, ENDOD1, ENTPD3, ENTREP2, EPB41L4B, EPHA10, EPHA6, EPPK1, ERBB3, ERC2, ERICH3, ERICH5, ETNK2, ETV2, EXOSC4, EXOSC5, F11R, FAAH, FADS1, FADS3, FAM131C, FAM133A, FAM163A, FAM167A, FAM229A, FAM47E, FAM78B, FAM81B, FAT3, FBLIM1, FBLN5, FBRSL1, FBXL16, FBXL8, FBXO27, FCHO1, FCHSD1, FCMR, FCSK, FDXACB1, FGF12, FGF18, FGFR4, FGFRL1, FHAD1, FHL2, FKBP11, FRAS1, FRK, FRMPD4, FTCD, FUT1, FXYD7, FZD4, GAA, GABBR2, GABRA1, GABRA5, GALNT14, GALNT17, GALNT9, GALNTL6, GALR1, GAREM2, GAS2, GBA1, GBGT1, GBX2, GDPD3, GDPD5, GLB1L2, GLIPR1, GLIS1, GLS2, GLT1D1, GM2A, GMPPA, GNG8, GOLT1A, GOLT1B, GPD1L, GPR52, GPRASP2, GPRIN2, GPX3, GREM2, GRIK3, GRIN1, GRIN2B, GRIN2D, GRIN3A, GRIP2, GRM5, GRM8, GSDMB, GSG1L, GSTM4, GZF1, H3C7, HACD1, HAPLN2, HAPLN4, HAS1, HCN2, HCN4, HCRTR1, HCRTR2, HDC, HGH1, HIC2, HID1, HMGCL, HMGCLL1, HOOK1, HOXB3, HPCAL4, HPSE2, HPX, HSD11B1L, HSD11B2, HSD17B13, HTATIP2, HTR4, HTR7, HYAL1, ICA1, IDO1, IFI27, IGSF21, IGSF8, IL11RA, IL12RB2, IL16, IL36R, INAVA, INHA, INKA1, IPO13, IQANK1, IQCJ-SCHIP1, IRF7, ISL1, ISOC1, ISY1, ITGA3, ITIH4, ITPKC, JAG2, JAKMIP3, JCAD, JHY, KCNB2, KCNC2, KCNC4, KCNE1, KCNF1, KCNG1, KCNH4, KCNH5, KCNJ12, KCNK4, KCNMB2, KCNN1, KCNS2, KCNT1, KCTD18, KEL, KHDRBS2, KHDRBS3, KIAA1217, KIF17, KIFC2, KITLG, KLF11, KLF16, KLHL17, KLHL26, KLHL3, KLK10, KRTAP5-7, KSR2, LANCL3, LDB2, LGALS13, LGALS16, LGI1, LGI3, LGI4, LHX9, LIN28B, LIN7A, LMNTD2, LMTK1, LMX1A, LMX1B, LNX1, LONRF1, LONRF3, LPA, LPO, LRFN1, LRFN2, LRP1B, LRRC75B, LRTM2, LRTM3, LTBP4, LVRN, LYNX1, LYPD6, LYPD6B, LYRM9, LYSMD4, MAFK, MAGEC3, MAL2, MAOB, MAP3K21, MAP7, MAPK12, MAPK4, MAPK8IP2, MAPKBP1, MAST3, MAST4, MB, MC1R, MCF2, MCF2L2, MCHR2, MCRIP2, MED22, MEGF8, MEI4, METTL27, MGAT3, MGAT4C, MIB2, MICAL2, MISFA, MMEL1, MMP17, MOCS3, MON1A, MPP2, MPZ, MRAP, MRAP2, MROH6, MRPS18A, MRPS25, MUC1, MUC3A, MUC5B, MXRA5, MYD88, MYL5, MYO15A, MYO16, MYO18A, MYRFL, NAGPA, NAIF1, NALCN, NALF2, NBEAL2, NDST2, NECAB1, NEGR1, NEURL1, NEUROD4, NFKBIE, NIPAL3, NIT1, NOMO3, NPAP1, NPFFR2, NPIPA5, NPIPB2, NPPC, NPR3, NPTXR, NQO2, NR2C2AP, NRG2, NT5DC2, NTNG1, NTS, NXNL2, NXPH1, NYAP1, OGDHL, OGFOD2, OLFM1, OPRK1, OPRL1, OPRM1, OR2L2, OR2L5, OR6A2, OSBPL7, OTX1, OTX2, P2RX6, PACSIN1, PALM2AKAP2, PAMR1, PAQR7, PAQR9, PARP10, PATJ, PCBP4, PCDH10, PCDHB6, PCDHGA11, PCDHGA3, PCGF2, PCNX3, PDE4A, PDIA2, PDYN, PDZD7, PEG3, PENK, PEX5L, PFKP, PGBD4, PHETA1, PHF7, PHYHIP, PIDD1, PIERCE2, PIGQ, PIGV, PIK3CD, PIR, PITPNM1, PITPNM2, PITPNM3, PIWIL1, PKD1L3, PKIB, PLA2G15, PLA2G4B, PLA2R1, PLAAT2, PLCH2, PLEKHA6, PLPP7, PLXNA1, PLXNA3, PLXNA4, PNCK, PNMA5, PNMA6A, PNMA8B, PNPLA3, PNPLA6, POGLUT2, POLN, PORCN, POU2F2, POU3F1, POU5F2, POU6F2, PPARGC1A, PPEF1, PPFIBP1, PPFIBP2, PPM1J, PPM1M, PPP2R2C, PPP4R4, PRB2, PRDM6, PRICKLE1, PRICKLE2, PRICKLE4, PRIMA1, PRKAB1, PRKAR1B, PRKCG, PROKR1, PROX1, PRR16, PRR4, PRRG3, PRRT2, PRRT4, PRSS12, PRSS27, PRSS36, PRUNE2, PSD2, PSPN, PSTPIP1, PTCHD4, PTGIS, PTPN3, PTPN5, PTPRD, PTPRN, PTPRQ, PTPRR, PTX3, PUS1, PVALEF, PYGO2, PYY, QPCTL, QRFPR, R3HDM4, RAB11FIP4, RAB11FIP5, RAB1B, RAB27B, RAB37, RAB3B, RAB3C, RADIL, RAPGEF3, RASD2, RASGEF1A, RASGEF1B, RASGRF1, RASGRF2, RASGRP2, RASL10A, RASL10B, RASSF7, RBFOX1, RBP5, RCAN2, REEP1, REP15, RGS11, RGS19, RGS8, RGS9, RHBDL1, RHPN1, RIMBP2, RIMS2, RIMS3, RIPOR1, RIPPLY3, RIT2, RNF208, RNF220, ROBO1, ROBO2, ROPN1L, RPGRIP1, RPH3A, RPP40, RPS6KA4, RSPO4, RTL9, RTN4RL1, RYR2, S1PR2, SACK1H, SAMD12, SAMD3, SAMD5, SASH1, SATB2, SCIN, SCML4, SCN1A, SCN3B, SCN7A, SCN9A, SCNN1D, SCX, SDC3, SDR16C5, SEC14L2, SEC16B, SELENBP1, SEMA3E, SEMA4A, SEMA4G, SERF1A, SERPIND1, SEZ6, SFTPC, SGPP2, SGSM1, SH2D3A, SHANK1, SHBG, SHISA2, SHISA7, SHISA8, SHISAL1, SHOX2, SIRT5, SIX3, SIX4, SKAP1, SLC12A5, SLC16A8, SLC17A6, SLC19A3, SLC22A1, SLC25A10, SLC25A20, SLC25A34, SLC26A8, SLC27A3, SLC27A4, SLC27A5, SLC27A6, SLC29A2, SLC2A11, SLC2A6, SLC2A9, SLC35A4, SLC37A1, SLC38A8, SLC39A14, SLC43A3, SLC44A3, SLC45A2, SLC46A1, SLC5A6, SLC5A7, SLC60A1, SLC61A1, SLC68A1, SLC6A17, SLC6A7, SLC7A14, SLC9A5, SLC9A7, SLCO3A1, SLCO4C1, SLIT1, SMG8, SMIM10L2B, SMIM43, SNCG, SNPH, SNTA1, SORCS2, SPAG17, SPATA2, SPATA20, SPATA31H1, SPATC1L, SPEG, SPINT1, SPINT2, SPMIP5, SPNS3, SPOCK1, SPRED3, SPRN, SPTBN4, SPTBN5, SQOR, SRARP, SRF, SRRM3, SSH3, SSTR1, ST6GALNAC5, ST8SIA2, STAMBPL1, STK11IP, STKLD1, STRC, STXBP2, STXBP6, STYK1, SULT1A3, SUMO3, SV2B, SYCE1, SYN1, SYNDIG1L, SYNE3, SYNE4, SYNGR3, SYT13, SYT17, SYT4, SYT5, SYT7, TACO1, TACR3, TAFA1, TAFA2, TAFA4, TAOK2, TAS2R31, TBC1D24, TBC1D3D, TC2N, TCERG1L, TCF7L2, TDRD7, TEC, TENM1, TENM4, TFF3, TGM1, THOC5, THSD4, TLE6, TLX3, TMC5, TMC6, TMC7, TMEM132B, TMEM145, TMEM150C, TMEM151B, TMEM175, TMEM229B, TMEM266, TMEM268, TMEM275, TMEM40, TMEM45A, TMEM63C, TMEM64, TMEM86B, TMEM8B, TNFAIP2, TNFRSF25, TNFRSF6B, TOP1MT, TOX, TOX2, TP53INP2, TP73, TPPP, TPPP3, TRAM2, TREM2, TRIM46, TRIM58, TRIM67, TRIM68, TRIM72, TRO, TRPC5, TRPC7, TSHZ2, TSPAN10, TSPAN17, TTC39A, TXK, TXNDC5, TXNRD3, UCP3, ULBP3, USP6, UTP11, UTP15, VSNL1, VSTM2B, VWA5B1, VWA5B2, VWC2L, VWDE, WDR24, WDR97, WFDC1, WLS, WNT10B, WNT4, XK, XKR5, XYLB, YBX2, ZBED1, ZBTB3, ZBTB49, ZBTB7C, ZDHHC22, ZFHX3, ZFR2, ZFYVE19, ZNF16, ZNF181, ZNF200, ZNF202, ZNF208, ZNF211, ZNF285, ZNF319, ZNF425, ZNF449, ZNF467, ZNF487, ZNF503, ZNF630, ZNF70, ZNF804B, ZNF813, ZNF98, ZNG1A, ZNG1F, ZNHIT2
